Gene lists read by software from the paper's tables and supplementary files (Rummagene). Names were converted to human gene symbols, whatever the organism studied; row order is not kept.

Genes (7): ARG1, CD163, DNMT1, GAPDH, IL12A, IRF5, PELI1
Column: Table_2.docx-0-Gene
Caption: Click here for additional data file

Genes (6): ARG1, CD163, DNMT1, IL12A, IRF5, PELI1
Column: Table_1.docx-0-Gene
Caption: and miR-124 were analyzed using the 2−ΔΔCt method. The primer design is shown in **Supplementary Tables S1, S2**  The expression of miR-124 and PELI1 in human and mouse alveolar macrophages  Click here for additional data file

Paper: PMC8421846
